Paper: PMC12732890
Source: Rummagene, which extracts columns of genes from supplementary tables. Genes are given as human symbols even where the study used another organism, and not in the table's order.

Column: ijms-26-11998.nxml-Table_1-Targets
Genes (10): SRC, NFKB1, STAT3, STAT1, PPARG, PTGS2, MAPK1, ICAM1, PIK3CA, MAPK14
